Paper: PMC13600618
Gene lists read by software from the paper's tables and supplementary files (Rummagene). Names were converted to human gene symbols, whatever the organism studied; row order is not kept.

Column: ppat.1014616.s009.docx-0-Amplicon
Genes (16): DDX18, TOP1, EIF3M, ZC3HAV1, SPATS2L, PKP1, RPS15, RPL35A, RPL31, ASPH, SEC13, RPL36AL, OSBPL3, EIF3D, GAPDH, HNRNPF

Column: ppat.1014616.s013.docx-0-Protein_name
Genes (18): EIF3D, PRDX6, EIF3M, SEC13, DDX18, RPL31, OSBPL3, RPL36, PKP1, MOV10, ZC3HAV1, HNRNPF, RPS15, RALY, SPATS2L, RPL35A, ASPH, TOP1
